Gene lists read by software from the paper's tables and supplementary files (Rummagene). Names were converted to human gene symbols, whatever the organism studied; row order is not kept.

Genes (5): KRT1 KRT3 KRT4 KRT5 KRT7
Column: srep14524.nxml--Sampling_code
Caption: to investigate the fungal communities that inhabit marine sediments from Kongsfjorden (Fig. 1 and **Table 1**)  Description of the 8 sediment samples investigated in the present studyK1K2K3K4K5K6K7K8

Paper: PMC4615975
